Paper: PMC13794119
Source: Rummagene, which extracts columns of genes from supplementary tables. Genes are given as human symbols even where the study used another organism, and not in the table's order.

Column: v1.xml-Table_2-Subtype
Genes (12): ASIC3 MRGPRD MRGPRX1 MRGPRX2 PIEZO1 TACR1 TRPA1 TRPM8 TRPV1 TRPV2 TRPV3 TRPV4

Column: v1.xml-Table_3-Neurogenic_mediators
Genes (5): ELANE NGF NPY TFF2 VIP

Column: v1.xml-Table_4-Unnamed_0
Genes (7): CCL2 IL17A IL3 IL31 IL4 IL6 TSLP
